Gene lists read by software from the paper's tables and supplementary files (Rummagene). Names were converted to human gene symbols, whatever the organism studied; row order is not kept.

Genes (10): ATP5PF, F10, F11, F12, F2, F3, F5, F7, F8, F9
Column: biomimetics-10-00416.nxml-Table_7-Function_No; biomimetics-10-00416.nxml-Table_8-Fun; biomimetics-10-00416.nxml-Table_9-Fun

Paper: PMC12292780
